Paper: PMC5305113
Source: Rummagene, which extracts columns of genes from supplementary tables. Genes are given as human symbols even where the study used another organism, and not in the table's order.

Column: pone.0171677.s005.xlsx-PBMC_Week_12-Name
Caption: spleen at week 20 displaying the highest number of DEGs (8,637 p<0.1 and >2-fold) (**S4 Dataset**)  List of statistically significant differently expressed genes (P<0.1 and greater that 2-fold change) in rSm-p80 + ODN immunized baboon tissues (PBMCs, spleen, and lymph nodes).(XLSX)  Click here for additional data file
Genes (2025): A1CF A4GNT AADAC AAMDC AASS ABCA7 ABCA9 ABCC3 ABCC9 ABCG8 ABLIM2 ACAD8 ACADS ACBD7 ACE2 ACER2 ACOT12 ACOX2 ACSBG2 ACSM2A ACSM5 ACTN2 ACTRT1 ACVR1C ACY1 ADAD1 ADAM18 ADAM28 ADAM7 ADAMTS1 ADAMTS14 ADAMTS15 ADAMTS16 ADAMTS18 ADAMTS20 ADAMTS9 ADCY2 ADCYAP1 ADGRA3 ADGRB3 ADGRF1 ADGRF5 ADGRG4 ADGRL2 ADGRL3 ADGRL4 ADGRV1 ADH6 ADIPOQ ADRA1B ADRB3 ADSL AFMID AGBL1 AGBL3 AGER AGL AGR3 AGTR1 AGTR2 AHNAK2 AIF1 AK8 AKNAD1 AKR1E2 ALDH1L1 ALDH3A1 ALOX15B AMPD1 AMPH ANAPC11 ANK1 ANK3 ANKFN1 ANO1 ANO2 ANO4 ANO5 ANO9 ANXA8 AP4E1 APCS APOA1 APOBEC1 APOBEC3A APOL6 APOLD1 APRT ARFGAP1 ARHGEF10 ARHGEF10L ARHGEF15 ARHGEF39 ARL16 ARL2 ARMC3 ARMC6 ARMH4 ARMS2 ARRDC1 ART1 ART5 ARV1 ASAH2 ASAP3 ASB10 ASB15 ASB17 ASB4 ASB5 ASCL1 ASIP ASMTL ATL1 ATOH7 ATOH8 ATOX1 ATP12A ATP13A4 ATP1A4 ATP1B4 ATP5F1D ATP5F1E ATP5IF1 ATP5ME ATP5MF ATP5MJ ATP5MK ATP5PF ATP6V1A ATP7B ATP8A2 ATP8B1 ATRN ATXN7L1 AVPR1B AZU1 B3GAT1 B4GALNT1 B4GALNT2 BANF1 BBLN BBS5 BCAR1 BCAR3 BCO2 BEND3 BEND4 BEX3 BMP15 BMP4 BMP5 BMP7 BMPER BOLA2 BOLA2B BOLA3 BOLL BPIFA1 BPIFB4 BPIFB6 BPNT1 BST2 BTBD3 C10orf120 C10orf67 C11orf65 C12orf57 C15orf40 C16orf86 C17orf78 C1QL1 C1QTNF2 C1QTNF8 C1S C1orf141 C1orf185 C1orf21 C1orf53 C1orf94 C2CD4A C2CD4B C3orf49 C3orf52 C4orf17 C5orf34 C6orf15 C6orf52 C6orf58 C7 C7orf33 C8B C8orf48 C8orf74 C9 C9orf85 CA10 CA3 CA6 CA9 CABCOCO1 CABP7 CABS1 CACNA1E CACNA1I CACNA2D1 CACNA2D3 CACNG1 CACNG4 CACNG5 CACNG6 CADM2 CADPS CADPS2 CALCR CALML3 CALN1 CAMSAP2 CAND2 CARF CARHSP1 CASQ2 CASS4 CATSPERD CBARP CBLN4 CBR1 CBR3 CBX5 CBX7 CCDC107 CCDC110 CCDC141 CCDC144A CCDC175 CCDC27 CCDC28B CCDC39 CCDC54 CCDC73 CCDC74B CCDC85B CCDC9B CCER1 CCL3 CCL3L1 CCL3L3 CCND1 CCND2 CCNJ CCT8L2 CD207 CD27 CD274 CD276 CD300C CD320 CD3D CD3G CD4 CD40LG CD52 CD69 CDC25B CDC42BPG CDH10 CDH12 CDH13 CDH18 CDH2 CDH6 CDH9 CDK15 CDK18 CDK2AP2 CDK4 CDKN3 CDNF CDR2L CEACAM19 CEACAM6 CEP170B CER1 CFAP107 CFAP20DC CFAP251 CFAP43 CFAP46 CFAP47 CFAP54 CFAP58 CFAP74 CFHR1 CFHR4 CHAMP1 CHCHD5 CHODL CHRDL1 CHRNA10 CHRNA6 CHST3 CHST8 CHST9 CHTF18 CIAO2B CIART CIMAP3 CISD3 CITED1 CKLF CLCA1 CLCA4 CLDN14 CLDN16 CLDN17 CLDN2 CLDN23 CLDN8 CLEC14A CLEC4G CLPP CLRN1 CLRN2 CLRN3 CLSTN2 CLTCL1 CLVS1 CLVS2 CMBL CMKLR2 CMSS1 CMTM5 CNBD1 CNBD2 CNGA1 CNGB1 CNMD CNNM1 CNPY2 CNPY4 CNR1 CNTN1 CNTN3 CNTN6 CNTNAP2 COBL COBLL1 COL14A1 COL21A1 COL23A1 COL4A4 COL5A2 COL9A1 COLGALT2 COMMD4 COPZ2 COX15 COX5B COX6B1 COX6B2 COX6C COX7A1 COX7A2 COX7B COX7C COX8A COX8C CPA2 CPB1 CPB2 CPLANE2 CPS1 CPXM2 CRHBP CRIP1 CRISP1 CRLF1 CRNN CRP CRYGC CRYGD CSAG2 CSH1 CSMD1 CSMD3 CSRP2 CST2 CST3 CST9 CSTA CSTB CSTL1 CTCFL CTNNB1 CTNND2 CTU1 CUTA CUZD1 CXADR CXCL14 CYB5A CYB5B CYB5D2 CYBA CYP17A1 CYP19A1 CYP1A2 CYP21A2 CYP27A1 CYP27C1 CYP2C18 CYP2J2 CYP39A1 CYP3A4 CYP3A43 CYP3A5 CYP4F12 CYP4X1 CYP7A1 DAD1 DAGLA DAO DBP DCAKD DCC DCDC1 DCHS2 DCK DCST2 DCT DCUN1D4 DDAH2 DDI1 DDIAS DDR2 DDT DEFB110 DEFB128 DENND2B DENND2D DEPP1 DGKB DIO1 DIO2 DLG2 DLGAP4 DLX5 DMRT3 DMRTA1 DMTN DNAAF6 DNAH1 DNAH5 DNAH9 DNAI1 DNAJA3 DNAJB13 DNAJC16 DNAJC17 DNAJC4 DNASE1 DNASE1L2 DNHD1 DNMT3A DNTT DOCK6 DOK5 DPEP2 DPM3 DPP10 DPP4 DPPA3 DPY30 DPYSL3 DRAP1 DRC11 DRD1 DRD2 DRD4 DRD5 DRGX DRP2 DSC1 DSCAM DSE DSEL DSG1 DSG3 DTYMK DUOX1 DUSP21 DUSP28 DUXA DYNLRB2 DYRK4 EBF3 ECH1 ECM2 ECT2L EDIL3 EEFSEC EFCAB13 EFCC1 EFEMP2 EFNB2 EFR3B EHF EHMT1 EIF4EBP1 ELAVL2 ELAVL3 ELAVL4 ELF5 ELOB ELOVL5 EMC9 ENAM ENKUR ENPP1 ENTHD1 ENTPD7 EPAS1 EPB41L3 EPB41L4B EPCAM EPHA3 EPHA4 EPHA5 EPHB4 EPOR EPYC ERAS ERBB3 ERG ERVW-1 ESM1 ESRRG ETHE1 ETNPPL ETV2 EVA1B EVA1C EVC EVC2 EYA1 EYS F12 F2R FAAH FAAP20 FABP2 FAIM2 FAM117A FAM120C FAM124B FAM133A FAM135B FAM163A FAM167A FAM171A1 FAM180A FAM181A FAM187B FAM209B FAM241B FAM24B FAM81B FAM91A1 FANCD2OS FAT4 FBLN5 FBN1 FBN2 FBP2 FBXL8 FBXO16 FBXO17 FBXO27 FBXW11 FCN3 FCRL2 FCRL5 FEZF2 FFAR2 FGB FGD5 FGD6 FGF12 FGF20 FGF3 FGF8 FGG FGL1 FIBCD1 FKBP10 FKBP11 FKBP2 FLG2 FLRT3 FLT3LG FMO4 FOSB FOXA1 FOXD1 FOXD4L5 FOXE3 FOXF1 FOXF2 FOXL2 FOXN1 FOXP2 FOXP3 FOXQ1 FOXS1 FPGT FREM2 FRMD4A FRMPD2 FRMPD4 FRZB FSTL5 FTCD FTHL17 FTMT FYB1 GABARAPL1 GABBR2 GABRA1 GABRA2 GABRA3 GABRA4 GABRB1 GABRB3 GABRR1 GADD45G GALM GALNT13 GALNT14 GALNT15 GALNT17 GALNT5 GALR1 GALT GAMT GAREM1 GARIN6 GAS2L1 GAST GATD3 GBA3 GBGT1 GBP1 GBP3 GCHFR GCM2 GCNA GDF10 GEMIN6 GEN1 GFRA4 GH2 GHSR GIMAP1 GIMAP4 GIMAP5 GIMAP6 GIMAP7 GINS2 GIP GIPC2 GJA1 GJA10 GJA4 GJB3 GJB6 GJC3 GK2 GKN1 GLB1L3 GLIS1 GLP1R GLRA3 GLYAT GNAO1 GNAT3 GNB1L GNLY GOLM1 GOLPH3L GOT1L1 GPC1 GPC2 GPM6A GPM6B GPNMB GPR12 GPR161 GPR171 GPR176 GPR179 GPR21 GPR39 GPR63 GPR78 GPR87 GPR88 GPRASP1 GPRC5C GPRIN2 GPT GPT2 GPX2 GPX5 GRAMD2B GRB14 GREB1 GREM2 GRIA1 GRID2 GRIK2 GRIK3 GRIK5 GRM3 GRM5 GRM7 GSC GSTA4 GSTP1 GSTT1 GSX1 GTF2H5 GTSF1 GUCA1A GZMM H1-0 H1-3 H1-4 H1-8 H2AC11 H2AC12 H2AC15 H2AC16 H2AJ H3-4 H3C11 H3C3 H3C7 H4C1 H4C11 H4C12 H4C16 H4C3 H4C8 HAGH HAND2 HAO2 HAS3 HAVCR1 HBQ1 HCFC1R1 HCN1 HCRT HCST HDAC11 HEPACAM HES4 HEY1 HHLA1 HHLA2 HIGD2A HILPDA HIRIP3 HMX2 HNF4G HOXA10 HOXA11 HOXA13 HOXA5 HOXA6 HOXA7 HOXB13 HOXC6 HOXC8 HOXD3 HPSE2 HPX HR HRG HS6ST2 HS6ST3 HSD17B3 HSDL2 HSF2BP HSPB1 HSPB6 HSPB7 HTR1A HTR3A HTRA4 HYAL2 HYAL4 HYPK ICAM2 IDH1 IER3 IFI27 IFI27L2 IFI44L IFIT2 IFITM1 IFNA1 IFNA14 IFNE IFNL1 IFT27 IGF2BP3 IGFBP5 IGFBPL1 IGFLR1 IGSF5 IGSF9 IHH IL1RAPL2 IL22 IL23A IL38 IL7 ILDR1 IMPG1 ING4 INO80E INSL6 INTU IQCN IQSEC2 IRAK1BP1 IRF6 IRGQ IRX1 IRX2 IRX3 ISG15 ISOC2 ISX ITGBL1 ITIH4 ITIH5 ITLN1 IYD JAKMIP3 JAM2 JAM3 JMJD4 JOSD2 JPH4 JRKL JUN KANK2 KATNAL2 KBTBD12 KCNA1 KCNC1 KCND3 KCNG1 KCNH2 KCNH5 KCNH7 KCNJ3 KCNJ4 KCNK2 KCNS3 KCNT2 KCNV2 KCTD17 KCTD4 KERA KHK KIF11 KIF14 KIF21A KIF25 KIR2DL1 KIT KITLG KLF2 KLF9 KLHDC7A KLHDC8B KLHL1 KLHL13 KLHL33 KLHL38 KLHL4 KLK15 KLK5 KPNA7 KPTN KRT16 KRT25 KRT26 KRT31 KRT34 KRT39 KRT6B KRT72 KRT77 KRTAP1-5 KRTAP19-3 KRTAP5-7 KRTAP5-8 KRTAP7-1 KRTCAP2 LACTB2 LAG3 LAGE3 LAMP3 LAMP5 LAMTOR2 LAT LBH LCE1E LCE2D LCK LCN8 LDHAL6A LDLRAP1 LDOC1 LEAP2 LEF1 LGALS1 LGALS13 LGALS8 LGI2 LGI4 LGR6 LGSN LHFPL3 LHX9 LIG4 LIN7A LIPF LMAN2L LMF1 LMOD3 LMTK3 LMX1A LMX1B LNX1 LOC100996401 LOC728743 LPAR3 LPAR4 LPAR5 LRATD1 LRFN4 LRIG3 LRIT1 LRP12 LRP1B LRP2 LRP4 LRRC17 LRRC31 LRRC49 LRRC51 LRRC7 LRRC9 LRRIQ1 LRRN3 LRRN4 LRRTM1 LRTM2 LSAMP LSM14B LSM7 LTB LYG1 LYPD1 LYPD3 MAF MAFB MAGEA1 MAGEA10 MAGEA12 MAGEA9 MAGEB1 MAGEB18 MAGEB2 MAGEC1 MAGEC3 MAGED4 MAGI1 MAK MAL2 MALL MAPK15 MARK1 MAT1A MATK MATN2 MB21D2 MCC MCHR1 MCRIP2 MCTS1 MDFI MDP1 ME1 MECOM MEGF11 MEIOB MEIS2 MEST METTL26 MFAP3 MFSD12 MGAT4C MGAT5B MICOS13 MIF MINAR2 MIPOL1 MIS18A MKRN3 MKS1 MKX MLIP MLLT11 MLPH MMP11 MMP15 MMP16 MMP2 MMP3 MOCOS MON1A MORC1 MORN5 MOS MPDZ MPL MPND MPP4 MRAP2 MRGPRE MRGPRF MRGPRG MRGPRX2 MRPL52 MRPL53 MRPL55 MRPS14 MRTFB MS4A14 MS4A5 MSANTD4 MSGN1 MST1R MTHFSD MTMR7 MTRFR MTUS2 MTX2 MUC17 MUCL3 MX2 MYCL MYCN MYCT1 MYH1 MYH13 MYH15 MYH2 MYH3 MYH6 MYL2 MYL6B MYO16 MYO3A MYOM2 MYOM3 MYOZ2 MYT1 MZT2B NAA11 NACC2 NALF2 NANOG NANOS1 NANOS2 NAT2 NAV3 NBPF12 NCAM1 NCAM2 NCKAP1 NCKIPSD NCOA7 NCOR2 NDN NDNF NDST3 NDUFA1 NDUFA11 NDUFA13 NDUFA3 NDUFB1 NDUFB2 NDUFB7 NDUFB8 NDUFC1 NDUFS4 NDUFS5 NDUFS6 NDUFS7 NECAB2 NECTIN3 NEDD4 NEDD4L NEK6 NELL1 NELL2 NEO1 NEU3 NEUROD4 NEUROD6 NEUROG3 NFASC NGF NIPA1 NIPAL2 NKG7 NKX2-1 NKX2-5 NKX6-1 NLGN4Y NLRP10 NLRP11 NLRP6 NME1 NMNAT2 NMRK2 NMUR1 NOBOX NOL4L NOP10 NOTO NOVA2 NOX3 NOX4 NPAS3 NPDC1 NPM3 NPNT NPR3 NPS NPVF NPY5R NR1H3 NR1H4 NR2E1 NR2F2 NRCAM NRSN1 NRXN1 NSMCE1 NT5C1B NTF3 NTHL1 NTMT2 NTRK3 NUDT1 NUDT22 NUDT7 NUGGC NUPR1 NUSAP1 NWD1 NXPE2 NXPH1 NYAP2 ODAD1 ODAM OIT3 OLFM3 OMG ONECUT2 OOEP OPALIN OPN5 OPRK1 OPRM1 OPTC OR10A2 OR10A5 OR10A6 OR10A7 OR10C1 OR10G3 OR10G9 OR10H1 OR10H4 OR10J1 OR10K1 OR11A1 OR11G2 OR11L1 OR12D3 OR13J1 OR14I1 OR1B1 OR1D2 OR1D5 OR1L1 OR1L4 OR1Q1 OR1S1 OR1S2 OR2B6 OR2D2 OR2D3 OR2M4 OR2M5 OR2M7 OR2S2 OR2T27 OR2T33 OR2T6 OR2V2 OR3A1 OR3A2 OR4A15 OR4D11 OR4E2 OR4F15 OR4F21 OR4F6 OR4K1 OR4K15 OR4K5 OR4M1 OR4X1 OR51B4 OR51B6 OR51F2 OR51I2 OR51S1 OR51T1 OR51V1 OR52A1 OR52E6 OR52E8 OR52I2 OR52K2 OR52M1 OR56A4 OR5AS1 OR5D13 OR5F1 OR5H1 OR5H15 OR5H2 OR5H6 OR6B3 OR6C1 OR6C2 OR6C3 OR6C70 OR6C74 OR6C76 OR6Q1 OR6S1 OR7C1 OR7C2 OR7D4 OR8B2 OR8D4 OR8I2 OR8J1 OR8K1 OR8K3 OR8S1 OR8U1 OR9K2 OTC OTOA OTOGL OTOP1 OTOP2 OTUD6A OTX2 OXGR1 P2RX5 P2RX7 P2RY1 P2RY4 P4HA3 PABPC5 PACRG PAEP PAK5 PAPOLB PAPPA PARD3B PARVA PARVG PASD1 PBXIP1 PCBD1 PCDH15 PCDH9 PCDHAC1 PCDHB10 PCDHB12 PCDHB14 PCDHB16 PCDHB2 PCDHB5 PCDHB7 PCDHB9 PCDHGA3 PCDHGB5 PCDHGC5 PCK1 PCLAF PCLO PCSK1 PCSK1N PDC PDCL2 PDE1A PDE1C PDE3A PDE4C PDE6D PDP2 PDZD4 PEMT PENK PET100 PEX10 PFDN6 PGLYRP2 PGLYRP3 PGR PHF19 PHLDB2 PHOX2B PI15 PIANP PICK1 PID1 PIEZO2 PIGF PIGN PIK3C2G PIKFYVE PITX1 PIWIL4 PKD2L1 PKHD1 PKN3 PKP4 PLA1A PLA2G4E PLAAT1 PLAAT3 PLAC8 PLCXD1 PLCXD3 PLEKHF2 PLEKHH2 PLEKHS1 PLG PLK5 PLPP4 PLPPR5 PLSCR3 PLXNA2 PLXND1 PNKD PNLIP PNMA5 PNPLA3 POLR2G POLR2I POLR2L POM121L2 PON3 POTEA POTEB POU4F2 POU5F2 PPARGC1A PPEF2 PPFIA2 PPFIA4 PPME1 PPP1R14B PPP1R17 PPP1R36 PPP1R3A PPP1R3C PPP1R3F PPP4R4 PPT2 PRAMEF7 PRAP1 PRDM12 PRDM13 PRDX2 PRICKLE3 PRLHR PRLR PROX2 PRPS1L1 PRR12 PRR16 PRR29 PRR30 PRRG1 PRRG3 PRRT1 PRSS33 PRSS35 PRSS57 PRTG PRUNE2 PRXL2B PSG2 PSKH2 PSMG4 PSPN PTCH2 PTGFR PTGIS PTH2R PTMA PTMS PTN PTPN20 PTPN21 PTRH1 PTTG2 PURG PVRIG PWWP3B PXDN PXMP4 PYHIN1 RAB17 RAB33A RAB9B RAD51AP2 RAPGEF4 RARRES1 RASIP1 RASL11B RASL12 RASSF9 RBFOX1 RBP4 RCN3 REG1A RELN RETN REX1BD RFX2 RGL3 RGS10 RGS7BP RHBDD3 RHBDL2 RHO RHOB RIMS1 RIMS4 RIPK4 RLN2 RNASEH2A RNASEH2C RND1 RNF125 RNF148 RNF157 RNF186 RNF213 ROBO2 ROMO1 ROR1 ROR2 RORB RORC ROS1 RP1 RPL10L RPL18A RPL22 RPL23 RPL27 RPL27A RPL28 RPL31 RPL34 RPL35 RPL35A RPL36 RPL36AL RPL37 RPL37A RPL38 RPL39 RPLP2 RPP21 RPS12 RPS14 RPS15 RPS16 RPS17 RPS19 RPS20 RPS21 RPS24 RPS25 RPS26 RPS27 RPS28 RPS29 RSPH14 RTL3 RTL4 RTL8A RTL8C RTP1 RTP2 RTP3 RTP4 RUMY1 RUMY2 RWDD2B RYR2 RYR3 S100A13 S100A4 S100A5 S100A6 S1PR3 SAC3D1 SACK1A SACK1C SACK1D SAMD3 SBSN SCAND3 SCARA3 SCD5 SCG3 SCN2A SCN4A SCRN2 SCRT1 SDHAF4 SDSL SEBOX SEC14L2 SEC14L4 SEC16B SEC61G SELE SELENOM SELENOW SEMA3C SEMA3E SEMA3F SEPTIN1 SEPTIN4 SERPINA10 SERPINA7 SERPINA9 SERPINB11 SERPINB13 SERPINB3 SFRP5 SGCE SGF29 SGTB SH2D3A SH3BP4 SH3D19 SH3RF2 SHANK2 SHLD1 SIAE SIVA1 SKOR2 SLAMF1 SLC10A2 SLC10A5 SLC14A2 SLC15A1 SLC16A10 SLC16A12 SLC17A2 SLC17A8 SLC19A1 SLC1A1 SLC22A23 SLC22A3 SLC22A7 SLC22A8 SLC22A9 SLC25A11 SLC25A21 SLC25A31 SLC25A45 SLC25A51 SLC25A52 SLC26A4 SLC26A7 SLC2A2 SLC33A2 SLC35F4 SLC36A2 SLC39A4 SLC44A4 SLC44A5 SLC5A12 SLC5A8 SLC6A1 SLC6A17 SLC6A19 SLC6A7 SLC7A11 SLC7A4 SLCO1B3-SLCO1B7 SLCO6A1 SLIRP SLIT1 SLIT2 SLITRK2 SLITRK4 SMAD1 SMAD6 SMO SMPD3 SNAP91 SNPH SNRPD2 SOBP SOCS1 SOSTDC1 SOX15 SOX21 SOX4 SOX6 SOX7 SPAG17 SPAG6 SPANXN2 SPANXN3 SPARCL1 SPATA22 SPATA31H1 SPATA6 SPATA7 SPEM2 SPHK1 SPIN2A SPIN2B SPINK4 SPINK5 SPINT4 SPMIP8 SPN SPRED1 SPRED3 SPRR3 SPRY3 SQLE SRPX2 SRRM4 SRY SSR4 SSUH2 ST18 ST3GAL3 ST3GAL6 ST8SIA6 STAB2 STEAP2 STING1 STMN3 STPG2 SUCNR1 SULT1C2 SULT1E1 SULT6B1 SURF2 SUSD3 SUSD4 SV2C SVEP1 SYBU SYCE1L SYCP3 SYDE1 SYNGAP1 SYNGR3 SYNGR4 SYNJ2 SYT10 SYT13 SYT14 SYT16 SYT6 SYT7 SYTL1 TAAR5 TAC3 TACR1 TACR3 TAF7L TAFA4 TAFA5 TARS3 TAS2R1 TAS2R19 TAS2R3 TAS2R30 TAS2R31 TAS2R42 TAS2R43 TAS2R46 TAS2R5 TAS2R7 TAT TBR1 TBX15 TBXT TCEA3 TCEAL2 TCEAL3 TCEAL5 TCERG1L TCF7 TCL1B TCN2 TDO2 TDRD12 TDRKH TECRL TENT5D TERB2 TEX101 TEX9 TFAP2D TGFA TGFBI TGIF2LX THRB THSD7A THSD7B THY1 THYN1 TIFAB TIMM13 TIMP1 TIMP4 TINAGL1 TKTL2 TLCD5 TLDC2 TLE2 TLL1 TLR10 TMA7 TMCC3 TMEFF2 TMEM102 TMEM107 TMEM116 TMEM121 TMEM121B TMEM125 TMEM132B TMEM144 TMEM150A TMEM171 TMEM174 TMEM191B TMEM239 TMEM25 TMEM253 TMEM256 TMEM258 TMEM26 TMEM44 TMEM47 TMEM61 TMEM63C TMEM67 TMEM9 TMEM91 TMEM92 TMIGD2 TMPRSS11A TMPRSS11D TMPRSS13 TMPRSS15 TMPRSS4 TMSB10 TMTC1 TNC TNFRSF25 TNFRSF4 TNFSF18 TNK1 TNMD TNNC1 TNNI3K TOB2 TOMM7 TP53I11 TPBG TPD52L1 TPH2 TPK1 TPRN TPRX1 TPSAB1 TPTE2 TRAM1L1 TRAPPC1 TRARG1 TRDN TRIM14 TRIM15 TRIM31 TRIM32 TRIM43 TRIM48 TRIM54 TRIM60 TRIM69 TRIM9 TRIML1 TRIP6 TRMT61A TRO TRPC4 TRPM1 TRPM6 TRPM8 TRPV3 TRPV5 TSEN54 TSHZ2 TSHZ3 TSLP TTC29 TTLL12 TTN TTPAL TUBA3D TWSG1 TYR TYRP1 TYSND1 UACA UAP1L1 UBA52 UBL4B UBL5 UBQLNL UCP1 UGT1A1 UGT1A10 UGT1A5 UGT1A7 UGT1A8 UGT1A9 UGT2B11 UGT2B7 UNC13A UNC13C UNC5D UPK2 UQCR10 UQCR11 UQCRQ URB2 UROC1 USH2A USP26 UTS2 VAMP5 VASH2 VAT1L VAX1 VEGFC VENTX VEPH1 VN1R1 VPREB3 VPS25 VPS28 VRTN VSNL1 VSX1 VWC2 VXN WDR17 WDR47 WDR49 WDR54 WDR93 WEE2 WFDC13 WFIKKN1 WIPF3 WNT7A WNT7B WSCD2 WT1 XAGE1B XCL1 XCL2 XG XKR6 YBEY YIF1A YOD1 YTHDF3 ZBTB3 ZC2HC1B ZC3H12B ZDHHC16 ZDHHC21 ZFHX2 ZFHX4 ZFP42 ZFP69B ZFTRAF1 ZHX3 ZIK1 ZIM2 ZKSCAN2 ZMAT4 ZMYND10 ZMYND15 ZNF124 ZNF132 ZNF155 ZNF181 ZNF185 ZNF214 ZNF226 ZNF23 ZNF233 ZNF254 ZNF26 ZNF268 ZNF300 ZNF320 ZNF322 ZNF35 ZNF385D ZNF396 ZNF41 ZNF428 ZNF474 ZNF491 ZNF492 ZNF502 ZNF524 ZNF528 ZNF530 ZNF536 ZNF543 ZNF547 ZNF549 ZNF584 ZNF586 ZNF593 ZNF597 ZNF599 ZNF608 ZNF609 ZNF626 ZNF654 ZNF660 ZNF667 ZNF678 ZNF679 ZNF680 ZNF695 ZNF700 ZNF709 ZNF716 ZNF718 ZNF749 ZNF75A ZNF765 ZNF771 ZNF773 ZNF776 ZNF786 ZNF791 ZNF80 ZNF816 ZNF84 ZNF85 ZNF99 ZNRF1 ZP4 ZPBP ZPLD1 ZSCAN1 ZSCAN10 ZSCAN23 ZSCAN30 ZSCAN4 ZSCAN9 ZSWIM2 ZSWIM3

Column: pone.0171677.s005.xlsx-PBMC_Week_20-Name
Genes (1803): A1CF A2ML1 A4GALT AASS ABCA12 ABCA13 ABCA8 ABCC12 ABCG2 ABLIM3 ACAD11 ACADL ACAN ACER1 ACOT2 ACOT4 ACSBG1 ACSBG2 ACSS3 ACTL10 ADAM2 ADAM30 ADAMTS15 ADAMTS8 ADAMTS9 ADAMTSL1 ADAMTSL2 ADCY1 ADCY8 ADGRA1 ADGRA3 ADGRB2 ADGRD2 ADGRF1 ADGRF4 ADGRF5 ADGRG6 ADH7 ADPRHL1 ADRA1B ADRA1D ADRA2A ADRB3 AFF1 AFF2 AGBL1 AGBL4 AGRP AGTR1 AGTR2 AGXT AHNAK2 AHSP AIF1L AIRE AK9 AKAIN1 AKR1E2 ALDH1A3 ALDH1B1 ALDH3A1 ALOX15B ALOXE3 ALPK2 ALS2CL AMDHD1 AMER3 AMIGO1 AMN ANGPT4 ANGPTL4 ANGPTL5 ANKEF1 ANKFN1 ANKRD29 ANKRD33 ANKRD53 ANKRD60 ANKUB1 ANO1 ANO2 ANTXR1 ANXA13 ANXA2R ANXA6 AOC3 AOX1 APBA1 APCS APOA2 APOB APOC3 APOF APOL6 AR ARHGAP22 ARHGEF10 ARHGEF15 ARHGEF17 ARID5A ARMC7 ARNT2 ARPP21 ARR3 ARSG AS3MT ASAP2 ASB18 ASB4 ASGR2 ASIC5 ASPA ASPHD1 ASPNAT ASTN1 ATP10B ATP1A3 ATP1A4 ATP1B1 ATP2B2 ATP4A ATP7B ATP8B1 AVPR1B B3GALNT1 B3GALT5 B3GAT1 B3GNT6 BACE2 BARX2 BCAR3 BCO1 BEST4 BIRC7 BLK BNC1 BPIFB1 BPIFB2 BPIFB3 BPIFB6 BRINP2 BRINP3 BRSK1 BRSK2 BRWD3 BSN BST1 BST2 BTK BTN1A1 C10orf53 C10orf67 C16orf82 C17orf67 C19orf25 C1QTNF5 C1orf87 C20orf144 C22orf31 C2CD4C C4orf17 C4orf36 C6orf141 C6orf47 C6orf58 C7 C8A C8orf48 C8orf74 C9 CA4 CA5A CA7 CABP1 CABS1 CACNA1A CACNA1F CACNA1G CACNA1I CACNA1S CACNA2D3 CADM3 CALCA CALR3 CAMK2B CAMP CAPZA3 CARD10 CARMIL1 CASKIN1 CASQ1 CASR CATSPER4 CAVIN1 CBARP CBX2 CBY2 CC2D2A CCBE1 CCDC110 CCDC136 CCDC146 CCDC15 CCDC170 CCDC181 CCDC191 CCDC198 CCDC27 CCDC3 CCDC40 CCDC54 CCDC62 CCDC74B CCDC81 CCER1 CCL16 CCN4 CCNB2 CCNB3 CCNP CCR10 CD163L1 CD1C CD276 CD28 CD3D CD5 CD6 CDC20B CDC42BPG CDC42EP1 CDH1 CDH11 CDH12 CDH16 CDH3 CDKL5 CDX1 CDX2 CEACAM7 CECR2 CELA1 CELA2B CELF3 CELF5 CELF6 CELSR1 CELSR3 CEP170B CEP55 CETN1 CETP CFAP100 CFAP107 CFAP157 CFAP46 CFAP52 CFAP57 CFAP65 CGA CH25H CHAD CHAT CHDH CHRDL2 CHRM5 CHRNA1 CHRNA10 CHRNA5 CHST3 CHST4 CHST8 CHST9 CIB4 CIBAR1 CIBAR2 CIMAP1C CIMAP2 CIT CLCA4 CLCN1 CLDN16 CLDN17 CLDN18 CLDN19 CLDN8 CLDN9 CLEC10A CLEC4F CLSTN3 CLUL1 CNGA2 CNKSR2 CNN1 CNTN1 CNTN3 CNTNAP2 CNTNAP3B COBL COL12A1 COL13A1 COL15A1 COL16A1 COL21A1 COL22A1 COL4A3 COL4A6 COL6A1 COL9A3 COLEC10 CORIN COX4I2 COX7B2 CPA5 CPD CPN1 CPN2 CPNE4 CPT1C CPTP CPXM2 CRABP1 CRACD CREB3L1 CREB3L3 CRHBP CRHR1 CRLF1 CRTAC1 CRYBA2 CRYGS CSMD2 CSRNP3 CST4 CST9 CST9L CSTL1 CTDSPL CTNNA2 CTNND2 CTSE CTTNBP2 CTTNBP2NL CTXN3 CUX2 CYP1A2 CYP21A2 CYP26C1 CYP2A6 CYP2B6 CYP2C19 CYP2S1 CYP39A1 CYP7A1 CYS1 CYSLTR2 CYSRT1 DBH DCAF16 DCAF4L1 DCAF8L1 DCC DCDC1 DCLK2 DCST2 DDIAS DDO DDR2 DDX53 DEFB124 DEFB131A DEPDC4 DGAT2L6 DHH DIO2 DIPK2A DIPK2B DISP2 DISP3 DLGAP1 DLGAP2 DLK1 DLX4 DLX6 DMBT1 DMGDH DMPK DMRT1 DMRT3 DNAAF11 DNAAF8 DNAH10 DNAH2 DNAH5 DNAH9 DNAI3 DNAI4 DNAJC5G DNAJC6 DNAL1 DOCK6 DOK5 DPEP1 DPPA2 DPPA4 DPY19L2 DPYSL5 DRC11 DRC5 DRC9 DRD1 DRD2 DRD5 DSC3 DSCAM DSEL DSG2 DSG4 DSP DUOX1 DUOX2 DUSP5 DUSP7 DYNAP DYNC1I1 DYNLT2B DYRK3 DYRK4 DZANK1 ECM2 EDA EDAR EDDM3A EEF1A2 EGFLAM EGFR EGR4 EHF EIF4E3 ELN ELOVL2 ELOVL3 EN1 ENOX1 ENPEP ENPP3 ENPP7 ENTPD2 ENTPD8 EPB41L1 EPGN EPHA10 EPHB6 EPHX2 EPPK1 ERC2 ERICH3 ERICH5 ERMN ESCO2 ESPNL ESRP1 ESRRG ETS1 ETV4 EVC EXTL1 EYA2 F2RL1 FADS6 FAM110B FAM111B FAM135B FAM163B FAM170B FAM171A1 FAM184A FAM241B FANCD2OS FASTKD3 FAT2 FAT3 FAT4 FBN2 FBN3 FBXL19 FBXO15 FBXO16 FBXO27 FBXO30 FBXO39 FBXO40 FBXO43 FBXO47 FBXW10 FCAMR FCN3 FCRL2 FER1L6 FERMT1 FEZF1 FGF20 FGF3 FGFBP1 FHAD1 FIBCD1 FIGN FIGNL1 FILIP1 FKBP6 FLG FLG2 FLRT1 FLRT2 FLRT3 FLT3 FMN2 FMOD FMR1NB FNDC1 FNDC4 FOLH1 FOXA1 FOXA3 FOXB2 FOXD4L5 FOXE1 FOXG1 FOXH1 FOXI1 FOXR1 FRAT1 FREM1 FREM2 FREM3 FRMD5 FRMPD3 FRRS1L FSCN1 FSHB FSHR FSTL1 FSTL5 FUT8 FUT9 FYB1 FZD1 FZD2 FZD9 GAB4 GABARAPL1 GABBR1 GABBR2 GABRA4 GABRA5 GABRB1 GABRG1 GAD1 GAL3ST2 GAL3ST3 GALNT14 GALNT16 GANAB GARIN1A GARIN5A GARIN6 GAS1 GAST GBP1 GBP4 GC GCKR GCM1 GCM2 GCSAM GDF10 GDNF GDPD2 GFI1B GFOD1 GFPT2 GGT6 GHSR GIMAP6 GJA1 GJA5 GJB3 GJB4 GJD4 GKN2 GLIS2 GLYAT GML GNB3 GOLPH3L GP1BB GP5 GPC1 GPC3 GPC6 GPR139 GPR142 GPR151 GPR156 GPR19 GPR20 GPR31 GPR37L1 GPR39 GPR50 GPR52 GPR6 GPR62 GPR78 GPR83 GPRIN1 GRAMD2A GREB1 GRHL3 GRIA1 GRID1 GRIN2B GRIP1 GRIP2 GRM2 GRM3 GRM7 GRPR GSTA5 GTSF1 GUCY1A2 GUCY2F GXYLT2 GYPB GYS2 H1-1 H1-3 H2AC12 H4C1 HAND1 HAO2 HASPIN HAVCR1 HCN1 HCRTR2 HDAC10 HEATR4 HECW1 HEPACAM HEPN1 HFE HGFAC HHIPL1 HIF3A HKDC1 HLA-G HMCN2 HMGCS2 HOMER1 HOXA10 HOXA9 HOXB4 HOXC10 HOXC11 HOXC9 HOXD11 HOXD12 HOXD3 HPCA HPD HPX HRC HSD17B6 HSFX1 HSPA4L HSPB9 HSPG2 HTR1A HTR2C HTR3A HTR4 HYDIN IDO2 IER3 IFI44 IFITM2 IFITM3 IFNA13 IFT38 IGDCC4 IGF1 IGF2BP1 IGF2BP3 IGSF1 IGSF3 IHO1 IL17B IL17RD IL19 IL1A IL20RA IL23R IL2RA IL31 IL33 IL36A ILDR1 ILDR2 INAVA INHA INMT INPP5J INPPL1 INS-IGF2 INSM2 INSRR IP6K3 IQCF1 IQCH IQGAP3 IQSEC3 IRS1 IRS4 ISLR2 ISM2 ITGA11 ITGA6 ITGB3 ITGB4 ITIH2 ITIH5 ITM2C IVL IYD JAKMIP3 JCAD JPH1 JPH2 KANK1 KBTBD12 KCNA1 KCNA4 KCNB1 KCNC3 KCNE5 KCNH6 KCNJ10 KCNJ3 KCNJ6 KCNK1 KCNK17 KCNK18 KCNK2 KCNK9 KCNN2 KCNN3 KCNS2 KCNS3 KCNT2 KCTD1 KCTD14 KCTD15 KCTD19 KCTD8 KDM8 KHDC3L KIAA1217 KIAA1614 KIF19 KIF1A KIF25 KIF26A KIF2B KIF4B KIRREL2 KISS1 KLF14 KLF15 KLF17 KLHL25 KLHL3 KLHL30 KLHL38 KLHL41 KLK7 KLK9 KMO KPNA6 KPRP KRT27 KRT4 KRT6A KRT6C KRT71 KRT9 KRTAP10-2 KRTAP10-4 KRTAP10-8 KRTAP15-1 KRTAP21-1 KRTAP4-12 KRTAP5-10 KRTAP5-11 KRTAP5-8 KRTAP9-9 LAMA5 LAMP3 LARGE2 LARP6 LATS2 LAYN LBP LBX1 LCE1A LCE1C LCE5A LCOR LCT LDHC LDHD LDLRAD1 LEMD1 LEPR LGALS13 LGI1 LGR4 LGR6 LHFPL2 LHFPL3 LHFPL4 LHFPL5 LHFPL7 LHX1 LHX5 LIFR LIMCH1 LIMS2 LINGO4 LIPJ LIX1 LLGL1 LOC100129098 LOC647264 LOX LOXHD1 LOXL2 LPA LRFN2 LRFN5 LRG1 LRIG3 LRIT2 LRP2 LRP4 LRP5 LRRC10 LRRC17 LRRC23 LRRC36 LRRC39 LRRC4C LRRC7 LRRK1 LRRN3 LRRN4 LRRTM3 LRTM2 LSAMP LSM14A LTF LUM LUZP2 LYG1 LYG2 LYPD5 MAB21L1 MAB21L4 MAEL MAGEA10 MAGEA11 MAGEA2 MAGEA2B MAGEA8 MAGEA9 MAGEB18 MAGEB2 MAGEB5 MAGEC3 MAGED4 MAGEL2 MALL MALRD1 MAP1B MAP1LC3C MAP6 MAPK11 MARCHF10 MARCHF11 MASP1 MB21D2 MBD3L4 MC4R MC5R MCOLN3 MCTP2 MDGA1 MECOM MED12L MEGF11 MEOX1 MEPE MEST MFRP MIOX MISO1 MKRN3 MKS1 MLC1 MLIP MMD2 MMP15 MMP16 MMRN1 MNX1 MOCS1 MOG MOGAT3 MORN5 MPDZ MPL MPPED1 MPZ MRGPRF MRGPRX1 MROH7 MS4A10 MS4A8 MSANTD3 MSGN1 MSLN MSX1 MTCL1 MTCL2 MTNR1A MTTP MTURN MUC12 MUC15 MUC16 MUC17 MUC2 MUC20 MUC21 MUC3A MUC5B MUC6 MUC7 MXRA5 MXRA8 MYCBPAP MYF5 MYH14 MYH15 MYH2 MYH3 MYO1B MYO3B MYO7A MYOC MYOM2 MYOM3 MYPN MYRFL MYT1 MYT1L NAALADL1 NACAD NALF1 NALF2 NANOG NANOS2 NAP1L3 NAT16 NAV3 NBN NCAM1 NCDN NCKAP5 NCOR2 NCS1 NDP NDST4 NEB NECTIN1 NEFH NEIL3 NEK5 NES NETO1 NEU4 NFIX NHS NLRP10 NOBOX NOS2 NOS3 NOTCH3 NOVA1 NOX1 NOX5 NOXRED1 NPC1L1 NPFFR1 NPHS1 NPHS2 NPPA NPPB NPR3 NPS NPY1R NPY4R NRCAM NRG3 NRN1 NRSN2 NRXN1 NT5DC2 NT5M NTF4 NTN4 NTNG1 NTRK2 NUGGC NUP210L NUTM2A NWD1 NXNL1 NXPE1 NXPE4 NXPH1 NXPH4 NYAP2 NYNRIN OASL OBSCN OCSTAMP ODF1 ODF4 OGDHL OLFM2 OLFM3 OLFML1 OLIG3 ONECUT2 ONECUT3 OPCML OPN4 OPRD1 OPRK1 OPTC OR10AD1 OR10G9 OR10H5 OR10J1 OR10J5 OR10K2 OR10T2 OR11A1 OR11H6 OR11L1 OR12D2 OR13C3 OR13C9 OR13F1 OR13G1 OR13H1 OR13J1 OR14K1 OR1B1 OR1D2 OR1E2 OR1F1 OR1I1 OR1L1 OR1M1 OR2A25 OR2B2 OR2B3 OR2C3 OR2D3 OR2G6 OR2H1 OR2H2 OR2K2 OR2L13 OR2M2 OR2M3 OR2M4 OR2M5 OR2T12 OR2W1 OR2Y1 OR3A1 OR3A3 OR4A15 OR4A47 OR4A5 OR4B1 OR4C46 OR4D6 OR4E2 OR4F17 OR4F21 OR4K1 OR4K13 OR4K15 OR4K17 OR4M1 OR4P4 OR4Q3 OR4S1 OR4S2 OR4X1 OR51B5 OR51E1 OR51E2 OR51F1 OR51G1 OR51S1 OR51T1 OR51V1 OR52A1 OR52E4 OR52K1 OR52L1 OR52R1 OR56A4 OR5AN1 OR5AR1 OR5AU1 OR5C1 OR5H1 OR5H15 OR5H6 OR5K4 OR6B2 OR6B3 OR6C1 OR6C3 OR6C74 OR6K2 OR6N1 OR6N2 OR6Q1 OR6V1 OR6X1 OR6Y1 OR7A10 OR7A17 OR7D2 OR7E24 OR8B12 OR8B3 OR8B4 OR8B8 OR8K1 OR8S1 OR9Q1 OR9Q2 OSTN OTC OTOP2 OTOP3 OTUD3 OTX2 OVCH1 OVOL1 OXSR1 P2RY6 P4HA3 PACSIN1 PADI6 PAGE5 PAH PAK5 PALLD PALM2AKAP2 PAPLN PATJ PAWR PAX9 PCDH12 PCDH18 PCDH7 PCDH9 PCDHA13 PCDHA3 PCDHAC1 PCDHB10 PCDHB11 PCDHB13 PCDHB4 PCDHB6 PCDHGA1 PCDHGA2 PCDHGA3 PCDHGA5 PCDHGA6 PCDHGA7 PCDHGB1 PCDHGC5 PCSK1 PCSK2 PCSK4 PDCD1LG2 PDE11A PDLIM1 PDYN PDZD4 PDZRN4 PEBP4 PECR PEG10 PEG3 PGAP4 PGK2 PGLYRP4 PHLDA1 PHLDB2 PHOX2A PHYHIP PI15 PIANP PID1 PIEZO2 PIK3C2G PIK3R6 PIMREG PIPOX PKD2L1 PKD2L2 PKP3 PKP4 PLA2G2A PLA2G2C PLA2G4D PLA2G4E PLA2R1 PLAAT1 PLAC9 PLAG1 PLAU PLCB4 PLCE1 PLD4 PLEKHA7 PLEKHH2 PLET1 PLIN5 PLPP1 PLXNA4 PLXNB1 PNLIPRP1 PNMA3 PNMA8A PNPLA3 PNPLA5 PODN POM121L2 POMT2 PON3 POPDC2 POU2F3 POU3F2 POU6F2 PP2D1 PPARGC1A PPEF2 PPFIA4 PPM1E PPP1R13L PPP1R14A PPP2R2C PRAMEF1 PRAMEF12 PRAMEF17 PRDM12 PRDM13 PRELP PRICKLE2 PRKCG PRKCI PRKG2 PRLHR PROKR1 PROKR2 PROP1 PROX1 PRPH PRPH2 PRR11 PRR15 PRR16 PRR19 PRSS50 PRSS55 PSD3 PSG5 PSG6 PSG7 PSKH2 PSORS1C2 PTCHD1 PTGDS PTGFR PTH2R PTMS PTPN21 PTPRD PTPRF PTPRN PTPRN2 PTPRO PTPRU PURG PVR R3HDML RADIL RAG1 RAG2 RALB RASA2 RASGRP3 RASIP1 RAX RAX2 RBBP8NL RBP7 RCAN2 RCN3 RD3 REEP2 REG1A REG3A REG3G REG4 RELL1 RELN REM1 REM2 RESP18 RETN RFPL3 RFPL4B RFX6 RGL4 RGS22 RGS7BP RGS8 RHBDL1 RHO RHOXF2B RHPN2 RIMBP2 RIMKLA RIMS1 RIPPLY1 RNASE8 RNASE9 RNF133 RNF148 RNF213 RNF224 ROBO4 RORA RP1 RPE65 RPGRIP1 RPH3AL RPL38 RPS29 RTP2 RTP4 RUFY4 S100A11 S100A16 S100A6 S100A7 S100A7A S100A8 SAA1 SACK1F SALL1 SALL3 SALL4 SAMD11 SAMD12 SAMD13 SASH1 SATB2 SAXO5 SCAND3 SCARA3 SCARA5 SCEL SCG2 SCN2A SCN4B SCRG1 SCUBE2 SDR42E1 SEC14L4 SEC14L5 SEL1L2 SELE SELENOM SELENOV SELL SELP SEMA3E SEMA4G SEMA6A SEMA6C SEPTIN12 SERPINA11 SERPINA12 SERPINA3 SERPINA7 SERPINB11 SERPINB7 SERPINF1 SERTAD4 SFRP1 SFRP4 SFRP5 SFTPA1 SFTPA2 SGIP1 SH2D5 SH3BGRL2 SH3GL2 SH3TC2 SHOC1 SHROOM1 SHROOM2 SIGLEC1 SIM1 SIX2 SIX3 SIX5 SIX6 SKA3 SKIDA1 SKIL SKOR1 SLC12A1 SLC12A3 SLC12A5 SLC15A1 SLC16A7 SLC17A4 SLC18A3 SLC1A7 SLC22A13 SLC22A16 SLC22A2 SLC22A3 SLC22A8 SLC24A4 SLC25A21 SLC25A31 SLC25A41 SLC26A3 SLC26A8 SLC2A2 SLC32A1 SLC35F4 SLC36A2 SLC39A4 SLC44A4 SLC44A5 SLC45A2 SLC4A4 SLC4A8 SLC4A9 SLC6A12 SLC6A13 SLC6A19 SLC6A4 SLC6A7 SLC6A9 SLC7A14 SLC7A4 SLC9A4 SLCO2B1 SLCO3A1 SLFN5 SLIRP SLITRK1 SLITRK5 SLITRK6 SLPI SMAD6 SMIM3 SMIM8 SMOC1 SMPDL3B SMTN SMYD1 SNX21 SNX22 SNX33 SOD3 SOHLH1 SORCS2 SORD SOST SOSTDC1 SOWAHC SOX10 SOX11 SOX13 SOX30 SPACA7 SPAG6 SPAM1 SPATA16 SPATA18 SPATA21 SPATA22 SPATA31C1 SPATA31H1 SPATA33 SPATA4 SPATA6 SPDEF SPDYC SPEG SPMIP6 SPOCD1 SPOCK2 SPOCK3 SPPL2C SPRR3 SPRY3 SPTA1 SPTB SPTBN2 SPZ1 SRARP SRMS SRRM4 ST8SIA2 STAR STEAP2 STK32A STMN4 STRIP2 SULF1 SULT1C2 SULT2A1 SUN5 SUSD4 SVEP1 SVIP SVOP SYBU SYCP1 SYDE2 SYN2 SYNGR4 SYNPO SYNPO2 SYP SYPL2 SYT4 SYT5 SYT6 SYT9 TAAR1 TAAR5 TAAR6 TAAR8 TAF7L TAFA1 TAGLN3 TAS1R1 TAS1R2 TAS2R1 TAS2R4 TAS2R41 TAS2R5 TBATA TBC1D3 TBC1D3C TBC1D3E TBC1D3F TBC1D3G TBC1D3H TBC1D8B TBPL2 TBXT TCIM TCN1 TDO2 TDRD1 TDRD6 TDRD9 TECTB TENM4 TENT5D TERB2 TEX101 TEX12 TEX44 TEX55 TFAP2B TGM3 TGM4 TGM6 THBS2 THSD7A TICRR TIFAB TIGD4 TIGD6 TIPE2 TJP1 TM4SF18 TM4SF4 TM6SF2 TMC3 TMC5 TMCO5A TMEM125 TMEM132B TMEM132C TMEM132E TMEM163 TMEM176A TMEM200A TMEM202 TMEM250 TMEM45A TMEM63C TMEM67 TMEM74 TMEM92 TMIGD1 TMPRSS11F TMPRSS15 TMPRSS3 TMTC1 TNC TNFRSF11A TNFRSF11B TNFRSF17 TNFRSF25 TNFRSF6B TNFSF14 TNN TNNI3K TNNT2 TNR TNXB TOR4A TOX3 TP53TG5 TP63 TPPP TPRX1 TPSAB1 TRHR TRIM2 TRIM25 TRIM31 TRIM47 TRIM48 TRIM49 TRIM72 TRIM75 TRIM9 TRIML1 TRPC3 TRPC6 TRPM1 TRPM6 TRPV3 TRPV6 TSBP1 TSKU TSLIG3A TSNAXIP1 TSPAN12 TSPAN15 TSSK1B TTC23 TTC9 TTLL6 TTLL7 TTYH1 TUBB4A TUFT1 TYRO3 UBD UCN2 UGT1A5 UGT1A6 UGT3A1 UGT3A2 UHRF1 ULBP1 ULBP3 UNC79 UPK1A UPP1 UPP2 USH2A USHBP1 USP17L2 USP43 USP54 UTRN VCAM1 VEPH1 VGLL3 VIT VN1R4 VNN2 VPS37D VSIG2 VSTM2B VSTM4 VTN VWCE VXN WASF1 WASF3 WDR31 WDR38 WDR49 WDR64 WDR87 WFDC1 WFIKKN2 WHRN WIPF3 WNK2 WNK3 WNT16 WNT7B WSCD2 XCR1 XDH XKR6 ZBED8L ZBTB46 ZBTB7C ZC2HC1C ZC3H12B ZCWPW2 ZDHHC19 ZFHX2 ZFP57 ZFP69B ZIC2 ZIM3 ZNF177 ZNF185 ZNF205 ZNF214 ZNF219 ZNF223 ZNF396 ZNF404 ZNF423 ZNF442 ZNF454 ZNF469 ZNF488 ZNF497 ZNF518B ZNF521 ZNF530 ZNF556 ZNF648 ZNF665 ZNF684 ZNF713 ZNF718 ZNF740 ZNF750 ZNF768 ZNF777 ZNF784 ZNF786 ZNF80 ZNRF3 ZP2 ZP4 ZSCAN1 ZSCAN10 ZYG11A

Column: pone.0171677.s005.xlsx-Lymph_node-Name
Genes (344): ALG13 ANGPTL1 ANPEP AP2S1 APOC1 AQP7 AREG ARL5B ARRDC3 ARTN ASAP3 ATF3 BBLN BCL7C BOLA1 C12orf43 C16orf86 C19orf25 C1orf53 C3orf38 C5AR2 C9orf72 CA4 CABP5 CALML5 CAPN12 CAPS CAVIN3 CCDC116 CCDC28B CCL15 CCL21 CD300C CD69 CD81 CD83 CDA CDH2 CEMP1 CFAP95 CFB CFD CHML CIART CKAP2 CKLF-CMTM1 CLDN23 CLEC2L CLEC3B CLEC7A CLOCK CLYBL CMTM1 COL19A1 COL5A3 COL7A1 COPZ2 COX7B2 CRIP2 CRIP3 CRTAM CRYBA2 CRYGS CT83 CTDSPL CTF1 CTU1 CYBA CYP19A1 CYP26B1 CYP27A1 DAB2IP DEFA3 DEFB119 DERL3 DIRAS3 DMKN DNAH12 DNAJA1 DNAJB4 DOC2A DPEP1 DPP10 DRAP1 DUSP1 DUSP23 DYRK3 EAF1 ECHDC2 EGFL7 EIF4EBP3 EMC10 EPS8 ERRFI1 ETV3 EVA1B EXOC3L2 F2RL1 FAAP20 FABP4 FABP5 FBLN5 FBXO15 FCN1 FCN2 FCRLB FFAR1 FFAR2 FGF12 FGFRL1 FKBP2 FPR2 GABRA1 GATD3 GDF1 GGT5 GNG11 GOLGA8A GPR183 GSDMC GUCA2B HCAR2 HES4 HEXIM2 HSF2BP HSFX1 HSPA1B HSPA1L HSPD1 HSPH1 HYAL1 ICAM5 IFNG IFRD1 IFT27 IFT56 IGFBP6 IL17F INAVA INHA INHBA INKA1 KCNE4 KCNIP1 KCNK12 KCNQ2 KIF25 KIR2DL3 KRT28 LAG3 LARP6 LCE3C LGALS1 LGALS14 LINGO3 LMAN1L LRP3 LRRC39 LRRN1 LRRN2 LYL1 MAMDC2 MAP3K8 MBOAT4 MFSD2A MIA MLIP MMP23B MMP9 MPND MRAP MROH6 MRPL41 MT1A MXD1 MZT2B NFATC4 NFIL3 NFKBID NFKBIZ NGEF NKRF NOXO1 NPBWR1 NR4A1 NUDT1 NUPR1 OBP2B OR13G1 OR5M3 OR6T1 OR9G1 P2RY12 P2RY2 P2RY6 P3H2 P4HA3 PALM2AKAP2 PCDHGB7 PCDHGC3 PCOLCE PDLIM4 PDZK1 PEBP4 PGAM2 PGGHG PHF7 PLAUR PLEKHA7 PLEKHH3 PLIN2 PLK2 PLTP PLXNB1 PMEPA1 PPM1H PPP1R14C PPP1R1B PPP2R2B PREX2 PRODH PRR15L PRSS21 PTGDR PTP4A1 PTPN5 PTPRCAP PTPRM RAB26 RAB39B RARRES2 RASL10A RASL10B RAVER2 RBM11 RETN REX1BD RGCC RHOD RHOXF2 RIPK4 RIPPLY3 RND1 RNF139 RNF207 ROBO1 RORC RPL41 RPRML RYR1 S100A14 S100A16 SAC3D1 SARAF SCAF1 SCNN1G SCRN1 SDC1 SELENOM SERPINA5 SERPINE1 SETD9 SH2D6 SH3RF1 SHC3 SHISA4 SIX5 SLAMF9 SLC2A14 SLC2A2 SLC2A3 SLC35F2 SLC35G5 SLC39A2 SLC39A4 SLC39A5 SLC6A13 SNCG SNIP1 SOD3 SOSTDC1 SPRY2 SRGAP2C STEAP3 STEAP4 STON1 SYCE1L SYNDIG1L SYNE3 SYT2 TAGAP TAL2 TAS2R4 TDRD12 TENT5C TERB1 TEX13A TFPT THOP1 TIMM13 TMEFF2 TMEM121 TMEM160 TMEM237 TMEM240 TMEM31 TMEM39B TMEM54 TMEM91 TNFAIP3 TNFRSF8 TOPORS TP53INP1 TPRN TREM2 TRIB3 TRIM72 TRPV3 TSSK2 TSSK3 TTC39A UBE2U UCP3 UMODL1 VAMP5 VGF VMO1 VPREB3 VPS28 VWC2 WBP2NL WNT3 XIRP2 YPEL5 ZBTB2 ZC3H12A ZNF10 ZNF528 ZNF529 ZNF575 ZNF599 ZNF688 ZNF750 ZNF799
